Paper: PMC11696699
Gene lists read by software from the paper's tables and supplementary files (Rummagene). Names were converted to human gene symbols, whatever the organism studied; row order is not kept.

Column: qzae068.nxml-Table_1-Gene
Genes (11): BEAN1, C9orf72, CNBP, COMP, CSTB, EIF4A3, GLS, NOP56, PRNP, TAF1, VWA1
